Paper: PMC8027210
Gene lists read by software from the paper's tables and supplementary files (Rummagene). Names were converted to human gene symbols, whatever the organism studied; row order is not kept.

Column: 41423_2020_615_MOESM4_ESM.xlsx-CT6-_KLRG1_GZMB-gene
Caption: CD4+ CTLs, CT6 exhibited a unique gene profile containing KLRG1, GZMB, PRF1, GNLY, CX3CR1, FGFBP**2**  Supplementary File 2
Genes (486): HLA-DMA TBX21 SELPLG RBX1 CELF2 NPC2 ZRSR2 DDX3Y TLE4 PLEKHA1 NDUFB1 JUN GRAP2 MT2A ANXA2R ICOS KLRD1 MATK PROK2 MT-ATP6 NUCB2 TPST2 CD74 FTH1 ZFP36 IGFBP3 CAMLG IER2 TGIF1 IFI27 FGFBP2 FOXN3 PBXIP1 XRCC6 CD6 ATP6V0B CD247 CXCL8 LMNA BTG2 C1orf162 MAF EPSTI1 COTL1 HLA-DQB1 TOX EBP PABPC1 USP36 EIF5 BHLHE40 RHBDD2 EML4 ZNF292 CD244 MAP2K2 SELENOM ZNF331 PCM1 KLRG1 CITED2 APOL6 CD7 HCST DGUOK ADGRG5 CD81 IL1B C9orf78 ARHGEF10 SON ITGAM DYNLL2 CHST12 DDAH2 PATL2 DUSP10 FCGR3A HINT1 CCNL1 PIM3 SRPRA DYNLL1 SRSF5 CARD19 PSMB9 PSMD2 ATP6V0D1 JUNB IER5 KLF6 KHDRBS1 PIGT CHLSN GNG2 PRMT9 HLA-DQA1 PLAAT4 GLRX5 KLRF1 PPP2R5C DUSP2 SARAF HNRNPA0 DCXR GZMH FDX1 SLC20A1 CCPG1 HLA-B CDC42 IFNG JUND CTSC MT1X BTN3A1 PPDPF HSD17B11 VCP STAT4 GZMA BIRC2 NCR3 PPP1R15A HADHA AAK1 CYTH4 URI1 LDLR CTSA NR4A1 CCL5 CPQ BCL7C ATF7IP2 ST6GALNAC6 HDDC2 ITGB1 WIPF2 ID2 S100A9 FCRL6 IL10RA PLK3 CAPN2 IFITM2 FAM89B TM9SF2 SDHA ITM2A ATP5F1B CLEC2B ITM2C LRRC8C EXOSC6 SRSF7 TRA2B DDIT3 CCDC12 CCDC59 TMEM176B HBA1 AKAP13 ANKRD28 RTN3 PTGS2 ODC1 PMAIP1 TYMP TES MT-ND4L PRSS23 RGS16 IDI1 VPS51 ARF6 DDX46 THEMIS2 SMDT1 CBR4 HLA-DQA2 FYB1 ATP5ME CST7 KIF19 RNMT RUNX3 OCIAD2 TTC38 TGFBR3 SDR42E2 PAG1 DDX21 SAMD3 GRK6 IFNGR1 EIF4B MT-ND3 ASCL2 ANAPC16 MT-ND5 TNFRSF18 IRF1 CES1 VPS37B ZEB2 SEC61G CD40LG CXCR4 PARP9 FOXO1 XRN1 ZBTB7A RHOG ARL4A SIRAL2 PCID2 LYZ AUP1 PRR7 NELFCD SERPINB1 SSBP4 TECR SSR2 SEC62 CD44 TUBA1A BRD7 UBALD2 RHOC ANKRD44 B3GAT1 MAFF PLAC8 LYAR C12orf57 PTMS USF2 OTULIN RASSF5 TLN1 C12orf75 CD83 PYHIN1 CLK1 AKR1C3 APLP2 DNAJA1 LITAF MTFP1 CALM1 DUSP1 INTS6 RGS1 CFLAR STK17B EPC1 HNRNPUL1 ERP29 TYROBP UTS2 MTLN S1PR5 TUBA4A KDM6B PNO1 MAP3K8 SPSB3 TTC1 PSAP UBC PLEK CLIP1 NHLRC3 S100A12 GNAI2 CNOT1 STAT3 MZT2B ADGRG1 CCNDBP1 INPP5D CCL3L3 CCL4 TNF SMAP2 ORAI1 PRKCB JMJD1C CBX6 DDIT4 ATP5F1A RPF1 LRP10 ADAM8 ERN1 VIM DCAF11 GABARAPL1 ERAP2 HLA-DRB5 CMC1 F8A1 MT-ATP8 AMD1 EEF2 BTG3 ABTB1 PPP4C PHPT1 EFHD2 TMEM123 LIPT1 C1orf21 RASGRP1 ID1 RBM39 SNRPF FOSB WDR54 PRF1 MT-CO2 MYADM TSC22D3 PTPN4 IDS FOS PARP1 CD160 PTP4A2 TPI1 CISD3 EGR1 CST3 SPON2 CX3CR1 PNRC1 HNRNPL GZMK GZMM CCL3 S100A8 GNLY ZNF683 PRMT2 GZMB SEC11C RBM38 KLRB1 NFKBIZ MARCKSL1 CTSH NDUFA3 PHLDA1 VSIR BTG1 REL TBCD XAB2 HLA-DRA CENPK IFI6 SLC1A7 GNAQ SERPINB6 YBEY MCL1 DNAJB1 NMRK1 THRAP3 DENND2D PER1 ASAH1 ATP5MK SBDS PLEKHF1 POLR2J3 NRBP1 TAP1 SRP19 NME8 MT-ND4 ZSWIM7 CCL4L2 RHOH CAPZA1 PITPNC1 UBE2L6 ETS1 MYOM2 ACTB RGCC ARL6IP5 EVL EIF1AY RAB29 IFIT3 SET CREBRF ITM2B CAMK4 KLF2 KRR1 TAF1D HLA-A YWHAZ SFPQ OS9 CYTIP RNPEPL1 GSTM4 SRGN EIF1 SORL1 DDX3X FGR CD5 OSTF1 SHISA5 CAST PTPRE SLAMF7 H1-10 SPI1 PRPF8 CFL1 FCER1G SMAD7 UBXN11 CTSS APBA2 EIF1AX ABHD17A HLA-DPA1 PNPLA2 XBP1 ABO CMKLR1 YTHDC1 ACTG1 SLC38A2 IL7R UBAC2 TNFSF10 BACC1 SUN2 CHI3L2 AKR7A2 HIPK1 LAIR2 LILRB1 CD151 MVP SF3B2 GPR183 NR1D2 NFKBIA IER3 BIRC3 RILPL2 PTPRC TNFAIP3 HLA-DRB1 CDKN1A ANXA11 NUCB1 RAB5IF SSBP3 NKG7 TMA7 RFLNB MAGED2 PLIN2 CPNE1 IRF9 SLIRP SYNE2 HOPX CD69 TIMP1 YPEL5 PTGER2 GTF2B TAGAP BRI3

Column: 41423_2020_615_MOESM4_ESM.xlsx-CT5-_KLRG1_GZMB--gene
Caption: CD4+ CTLs, CT6 exhibited a unique gene profile containing KLRG1, GZMB, PRF1, GNLY, CX3CR1, FGFBP**2**  Supplementary File 2
Genes (372): NFKBIA EIF1AX CCR6 P4HB ADRB2 DARS1 SELL EBPL SET CCL3L3 CXCL8 MDH2 FAM50A OSM IL7R FBL PTGER4 DDX3X RELB TNFRSF1B TNF RBM39 ATP5F1B DYNLT1 VSIR CAPN2 IER2 AQP3 PSME1 EIF5 CXCR6 ZNF683 SSR3 LEPROTL1 ACAA1 SND1 HEXIM1 RGCC MT-ATP6 SEC61B MT-CO2 ACAP1 CMTM3 TPR BTG1 ALOX5AP CPNE7 CEBPB PRF1 CDC25B TNFSF13B LDHA SULF2 DUSP4 STMN1 CD28 DDX5 NSMCE1 LTB ENO1 KRTCAP2 ARHGEF10 CST7 HLA-DQB1 MAL NICOL1 ACTG1 USP36 EVL ANXA5 RTRAF FCN1 KLF2 ATP5PB PNRC1 RNASET2 FABP5 TSPO INTS6 ATP5PD ANP32A SMIM7 PSMC5 GAPDH KLRG1 ATP5F1A TAPBP HINT1 PDE4D FCRL6 UBALD2 CTSS ARPC3 NDUFB10 ACTN4 CCL4 FUS C1orf162 ID2 PSMD8 SUPT3H SPON2 TXLNG SPOCK2 TAPBPL ATP5MJ GRAMD1A TUBA1B PIK3R1 ATP1B1 CHMP1B SYAP1 BCL2 CTSW EFHD2 SSR4 TOMM7 NCR3 CXCR3 YPEL3 CTSA NFKB1 GZMA CD8A TAGLN2 GZMH SEC11C CRIP1 ID1 FKBP11 CSNK2B LAIR2 CD81 CD69 EIF3F LCK NKG7 EIF3G ARF6 USP10 PNISR GZMM WIPF1 TMEM14C ITGB1 UBE2L6 CWC25 DNAJA1 COTL1 DDX3Y GADD45G IFNG S100A9 XCL2 APOL3 NAPRT LAMTOR5 IFI27 FCGR3A G0S2 TMEM273 H3-3B VCP ADA CEBPD GSDMD CTSB H1-10 SELENOT PRR7 CNN2 CERK HLA-DRB1 SMN2 ZEB2 RACK1 CASP4 DPP4 EIF5A GZMK ISG20 CCL20 ATP6V0E2 RGS1 CD83 HLA-A PRKAR1A EIF4B SLC25A6 MT1X TBC1D2B IDH2 TYROBP REEP5 RAB31 YWHAH TAP1 CYB561 MT-CYB JUND LYZ DPP7 CD52 GSTK1 NPDC1 EIF3L PCED1B BAZ2A EEF2 PBXIP1 NAA10 SBDS OSTF1 GPRIN3 TLE4 PSME2 GNLY EIF3K KLRB1 PIM1 OSTC UTS2 CALHM6 PITPNC1 ATF3 SFPQ LIMD2 BCL11B MVP GUK1 NOSIP KLRF1 FXYD5 ATP5F1D PPA1 ATP8A1 C16orf54 MTFP1 TECR CD74 CCL4L2 TCF7 DDIT3 PLAC8 STAT1 ZBTB16 ARPC4 NASP ERAP2 TNRC6C SH3BGRL3 HOPX CDK2AP2 ZBTB7A CREM ARID5B IL32 TOB1 IFITM3 UPP1 ICAM3 PTP4A2 LIMS1 GBP5 ACAA2 PLEK CENPK PRMT9 TAGAP ERP29 TPT1 MYL6 CCDC12 GALM PDE4B PSMA5 NUDT5 ZAP70 VOPP1 COPE SLC2A14 TMEM156 GBP4 CLDND1 MYOM2 TNFRSF4 CAPZB TUBA4A PTGES3 PRDM1 SQOR KARS1 EIF1AY COX5A LMNA CCL5 TXNIP APRT PLAAT4 NCOR2 RHOG SMAD7 MIF TRA2B HNRNPA1L2 HCLS1 PGAM1 JAML LGALS3 MZT2A ISG15 HLA-DRA SLF1 PSMB9 PTGDR COPS9 SMAP2 MIS18BP1 C1D ETS1 IFI44L SRSF5 DDIT4 S100A8 ARF5 CD99 PRMT2 S1PR5 DUSP16 ABO TNFRSF25 PDIA6 CCR7 VPS28 TSHZ2 ORMDL3 MATK SMDT1 MGAT4A S100A4 MYC SIRAL2 IRF9 CTSH GADD45B BTG2 HLA-DMA SAMHD1 IFT20 GYPC LGALS2 SRSF7 CSTB VAMP5 CD2 MORF4L1 CD82 FGFBP2 SRSF9 LAPTM5 TNFRSF18 TIMP1 HLA-DRB5 IGBP1 TYMP KLF6 ALDOA FOXP1 CISH SLC2A3 NACA PSMB10

Column: 41423_2020_615_MOESM4_ESM.xlsx-CT4-_CCR6_RORC-gene
Caption: CD4+ CTLs, CT6 exhibited a unique gene profile containing KLRG1, GZMB, PRF1, GNLY, CX3CR1, FGFBP**2**  Supplementary File 2
Genes (162): PTGER2 CDO1 NELL2 RCSD1 PHLDA1 TYMP PSME1 PRF1 SLC2A14 CLDND1 EXOSC6 TECR HLA-DPA1 TAGLN2 KLRD1 GLIPR1 FXYD5 MT-CO2 CYB561 ALOX5AP SOX4 C16orf54 MYOM2 CCR6 ZBTB16 KRT1 DDX3X IER2 CISH FOXP1 DDIT4 IL10RA BCL2 LMNA IL1B APOL3 SAMSN1 ST6GALNAC6 ARID5B CXCL8 METTL15 ARL4A SRSF9 SELL DYNLT1 FCGR3A C1D TOB1 ANXA1 SFMBT1 BBC3 SATB1 EFHD2 EIF5AL1 FAM107B FGFBP2 MS4A6A EIF5A NR4A1 NCOR2 IL7R ITGA4 CTSW CAPN2 CRIP2 GNLY MT1X SEC61B PTGDS CFH PTP4A2 ISCA2 RPN2 STOM AIF1 FXYD7 CALHM6 USP36 ID2 DDX5 RBMS1 AQP3 ETS1 PIK3R1 HOPX TRADD CST7 KLF2 HLA-DPB1 KLF4 CENPK PHLDA2 ABO TNFRSF4 CAPG PLAC8 LSR FOS C12orf75 SIRAL2 SORL1 CD84 CDKN1A GPR183 DUSP1 UCP2 STAT1 EIF1AX CRIP1 H1-10 PSMB9 GZMK INPP4B PSMB10 CLEC7A GATA3 PSME2 LY6E CFAP20 FLNA CD82 CES1 FKBP11 IFITM1 MIF IFITM3 NFKBIA S100A8 POLR2J3 TNF YPEL3 PPP1R15A MYC CCL5 NCF4 MZT2B HAX1 LYZ FXYD1 EIF1AY JAML TPD52 UBALD2 PLP2 CEACAM21 TNFSF13B NPC2 NEFL CXCL2 TIMP1 URI1 COTL1 LYAR CCL3L3 CXCR3 USP10 S100A9 ERAP2 NAPRT HLA-DRB1 SMDT1 UTS2

Column: 41423_2020_615_MOESM4_ESM.xlsx-CT3-_CXCR5_LIMS1-gene
Caption: CD4+ CTLs, CT6 exhibited a unique gene profile containing KLRG1, GZMB, PRF1, GNLY, CX3CR1, FGFBP**2**  Supplementary File 2
Genes (130): DDX3X MAFF EIF5A CXCL2 MT2A TAGLN2 CRIP2 CXCL8 CCL3L3 ANXA5 FOXP1 IFI27 IFI44L TXNIP ID1 CLEC7A DDIT4 YPEL3 LMNA PIK3R1 EIF1AX S100A4 MS4A6A PSME1 EVI2B SULF2 ERAP2 PSME2 TIPARP ITGA4 CCL5 NPC2 CLDND1 CD74 ABO TSPO LIMS1 SELL TNFRSF14 ATP8A1 EHD1 YBEY EVI2A TIGIT RILPL2 CD84 EGR1 LGALS1 CENPK PBXIP1 TNF AQP3 PMAIP1 TSHZ2 PATL2 SRSF9 BCL2 FCN1 CST7 ELOVL5 SOX4 MT-CO2 RNF139 LYZ PDCD4 CRIP1 TIMP1 DUSP2 LGALS2 IL32 LY96 LY6E CEACAM21 AIF1 ID3 SUPT3H NCOR2 S100A12 MAL H1-10 SLC2A14 DEGS1 PCSK7 JUN ENO1 TNFRSF25 KLF2 TMEM176A CD82 EFHD2 ACTB MZT2B S100A8 CCL3 GALM CD2 GNLY GIMAP4 ALOX5AP GPR183 TRADD POLR2J3 PFN1 S100A9 HMGA1 ICAM3 GBP2 PASK COTL1 RHOG CNN2 ACTG1 MCUB IFITM1 PKM PRF1 RNASET2 CORO1B CTSW GAPDH IL1B TMEM156 CAPN2 RABGAP1L STAT1 KLRD1 ATP5PD ARHGEF10 TPR LAIR2

Column: 41423_2020_615_MOESM4_ESM.xlsx-CT2-_FOXP3_IKZF2-gene
Caption: CD4+ CTLs, CT6 exhibited a unique gene profile containing KLRG1, GZMB, PRF1, GNLY, CX3CR1, FGFBP**2**  Supplementary File 2
Genes (175): PLAC8 OXNAD1 UBALD2 ST6GALNAC6 HLA-DPA1 INF2 FAM13A EEIG1 BTG3 NCF4 USP15 PHKB ARL2 CSTB EIF2A GIMAP1 DUSP4 HSPA8 ARID5A FCER1G IL7R ENO1 ARHGEF10 PTGER4 SOX4 KLRD1 TXN2 CLMB WDR74 RASGRP1 FGFBP2 DUSP10 CYB5D2 MAFB LAIR2 CCL3 ETS1 IL1B SPRY1 GIMAP4 CXCL8 MX1 ISG15 HES1 TMEM107 EVI2B PRKCSH S100A9 TMEM176A STK17B SMDT1 TNFSF13B MAL S100A12 NR1H2 STAT1 CXCR3 RGS1 EIF5AL1 FLT3LG TTF1 HLA-DQA2 LDLRAP1 PI16 MKRN1 SMAD7 TKT EFHD2 TNFRSF4 SRGN TOB1 VIM TMEM176B PDE4B TIPARP GIMAP2 TMEM123 FAS HPGD MT-CO2 PTGER2 HLA-DPB1 ZNF578 KLRB1 CCR10 KDSR JUND CCL4 NSA2 LTB MT1X PPP1R15A HAPLN3 ZFP36L1 GLRX HLA-DRB1 CMTM8 NKG7 NCOR2 FCGR3A CST7 PATL2 CD7 SATB1 CENPK RAB5IF TMC6 FAM32A TRAT1 POU2F2 NFATC1 EIF5A LY9 HM13 TNFAIP3 YWHAQ RNF125 EVI2A SULF2 PRKCH CISH RALA RILPL2 LY6E TYMP CSTA KLF2 ABO CTSC GZMA EIF1AX CHST12 DUSP1 S1PR4 FBL H1-10 HNRNPF CD55 HLA-DRB5 PLCL1 GPR171 MYC RAB31 S100A11 GADD45B C5AR1 PRMT2 AQP3 DDX54 EIF2B5 IL2RA PRF1 ATP5F1A CEBPB PABPC1 ERAP2 AREG TSPO SPON2 TNFRSF1B P2RY8 EGR1 ATF7IP2 MYOM2 NPC2 ARHGAP45 SESN1 PARP9 CSRNP1 GBP2 CTSW GIMAP7 IKZF2 IFITM1 UTS2

Column: 41423_2020_615_MOESM4_ESM.xlsx-CT1-_SELL_CCR7-gene
Caption: CD4+ CTLs, CT6 exhibited a unique gene profile containing KLRG1, GZMB, PRF1, GNLY, CX3CR1, FGFBP**2**  Supplementary File 2
Genes (69): KLF6 S100A4 NCOR2 COTL1 VIM ABO SULF2 ALOX5AP PPP1R15A APOBEC3G FCN1 RGS1 NFKBIA GNLY TSPO S100A8 PKM ARHGEF10 IL1B ACTB SMN2 EGR1 PATL2 AIF1 EIF1AX CCL4L2 GADD45A MYOM2 FCGR3A POLR2J3 YPEL5 AQP3 TUBA1A NR3C1 SRGN CXCL8 KLF2 SRSF5 CENPK FGFBP2 CTSW S100A11 FOS TOMM7 PLAC8 MARCKSL1 ARL4A DUSP1 SOX4 GZMB FHIT UTS2 CCL3L3 LYZ HLA-DRB5 SLC2A3 EFHD2 S100A9 MYADM LRRN3 EREG PIK3R1 ERAP2 CSF3R CXCL2 MAL PRF1 EID1 SPI1

Column: 41423_2020_615_MOESM5_ESM.xlsx-CT6-_KLRG1_GZMB-gene
Caption: scRNA-Seq of CD4+ T cells from four GO patients before and after treatment (Fig. **3**)  Supplementary File 3
Genes (396): KIF2A TTC38 RHOC BCL3 JUN EWSR1 ADRB2 ARHGAP30 UBE2S CTSW IFI16 ADGRG1 ESCO1 SLAMF1 TGFB1 TUBB4B EEF1G STMN1 RAB29 LYZ FASLG CAPZA2 ERH CCL5 PCMTD2 ZC3H12A F2R HLA-DQB1 HSP90AA1 SERTAD3 EXOSC1 DENND3 IFNG YWHAQ B2M MATK ZNF683 APOBEC3G GNLY HNRNPM IER5 EML4 SIRAL2 PER1 GZMB STK17B MT2A STAT4 HBA1 GNAI2 SLC1A7 CLIC1 S100A9 COX7A2L ZBTB7A COL6A2 CDKN2D SCML4 EVI2B TESC ALG13 HNRNPK ZFR APBA2 ANKRD13D TMEM204 TTC32 CREM MBNL1 HLA-DPB1 CSDE1 SLAMF7 PIN4 OCIAD1 LGALS1 EIF4G2 FTH1 SF3B1 ZBTB38 MT-CO2 NDUFA12 FOS CALR NSMCE1 HNRNPA2B1 CCL4 ITGA4 FOSL2 TTC14 RAB5IF PTPN6 KLRB1 BCLAF1 MT-ND2 PTMS PSMC6 LSM5 CAPNS1 OXNAD1 LDHB ITM2B ABI3 SRP9 IDS CTSC S1PR5 EIF3L ARGLU1 CD7 CISH CHI3L2 PTPN7 SLC71A1 SPON2 HLA-A KLRD1 CYTIP PRR4 BATF STK17A NPM1 GZMK CD99 RNF213 DOCK8 HLA-B ID2 SULF2 PPP1CB CST7 CRIP1 POLR2J3 VPS13C CD79B GZMA TRAF3IP3 TC2N HLA-DRB5 GPR18 NFKBIA ACTB LGR6 AKNA HLA-DQA1 RABGGTB EEF2 ABHD17A PMAIP1 LSM14A RASSF5 CALM1 LYN PRKCB CD82 NT5C3A HOPX S100A6 ANXA1 KLRG1 C12orf75 EIF4A2 NKG7 SH3BGRL3 TMEM238 HECTD1 SELL MYO1F TRAM1 SDHD TARDBP EFHD2 KLF6 SLC2A14 FCRL6 GPR183 PREX1 IQGAP2 AREG MYO1G N4BP2L2 PNKD PROK2 VIPR2 TNFAIP3 RUNX3 APMAP NDFIP1 MAP3K8 UBAC2 LBH LAIR2 UBE2V2 FBXO32 CD320 MFNG TBX21 PTP4A1 CCL3L3 GNAS PDCD1 DGCR6L CLEC2D FGR HLA-DPA1 MAPK1 PIM3 ADGRG5 NR4A2 TAX1BP1 PPP1R7 GPATCH8 BCL7C ITM2C NOSIP EGR1 ATXN10 FCER1G GLRX TGFBR3 ADD3 FOSB C1orf21 ODC1 JMY MNDA SH2D2A MAF CCND2 ISG20 SSBP1 CD74 UTY METRNL HMGB1 SERTAD1 ORMDL1 TMC8 BRD9 MDH1 DAD1 NDUFS8 CYCS IER2 TAF9 SOX4 CELF2 WDR43 HLA-DRB1 OCIAD2 LLGL2 CD2 SSBP4 CFDP1 MYADM SLA HNRNPH1 ARHGAP15 ACTR3 PLEK EIF3E CD52 ATG2A GABPB1 ACTN4 DUSP2 HCST CMC1 ITGB2 FCGR3A THAP1 RGCC TNF CCNC TNFAIP8 SHOC2 ZFP14 DGUOK FYN ANXA2 DNAJB6 S100A4 CCL3 GZMM HLA-C S100A12 DUSP1 EREG MGAT4A UTS2 TMEM123 KLF2 RBX1 ARHGAP9 TAF7 PLK3 IFITM2 HSPA1B REL BTG2 GALM ZEB2 SSBP3 PPP1R14B ZNF302 PAIP2 MT1E FLNA YME1L1 PPP2R5C NFKB2 PA2G4 CCM2 BIRC3 JUND HMGN3 GCC2 ARHGEF1 GZMH IRF1 NIBAN1 TUBA4A NUCB2 KIF19 YPEL3 HLA-DRA CHST12 DCK MT-ND1 AHNAK GABARAPL1 FUBP1 PTGER4 PFN1 RHOB FGFBP2 TIAL1 SMPD1 AP2S1 IKZF3 TYROBP PTRH1 ARHGEF3 S100A10 EIF4B IL16 GIMAP1 S100A8 CDC42 LRBA SH3BP5 RNF138 ADGRE5 VIM NR4A1 DBI C1orf162 MPHOSPH10 EVL TMBIM4 SFT2D1 S1PR4 FMNL1 WHRN CD81 PRMT2 SUCLG2 S100A11 GHITM TRIAP1 CDC42SE1 STIM2 IL32 DUSP4 CNTRL CDC42EP3 FBXL3 MORC3 HMGN2 JUNB PRF1 CD83 JMJD6 IKZF1 ATP5MC1 HBA2 PRSS23 CTSZ RSL24D1 CD8A SELENOH CLNS1A SPOCK2 MT-ATP6 LPCAT1 PABPC1 CXCL8

Column: 41423_2020_615_MOESM5_ESM.xlsx-CT5-_KLRG1_GZMB--gene
Caption: scRNA-Seq of CD4+ T cells from four GO patients before and after treatment (Fig. **3**)  Supplementary File 3
Genes (289): BHLHE40 THEMIS CMC1 KLHL24 TRAF3IP3 U2SURP GCC2 TMEM123 PLK3 HMGB1 NUCB2 CST3 PA2G4 IL32 LY9 B4GALT1 HOPX EIF3E YPEL5 TRIM8 FLNA CAMK4 HIPK1 S100A12 BCLAF1 PPP4R3B IER5 SEC22B GZMA FOXO1 EGR1 MATK LRRFIP1 PIM2 S100A10 SAMD3 NFKBIA PF4 PRF1 ZRANB2 EMP3 SIRT7 LBH GNB1 GNAS VIM BAZ1A IDS PREX1 GMCL1 HSPA6 VPS13A ERBIN GATA3 ZBTB38 FXYD1 CD69 TUBB4B KLRG1 COPA RCAN3 BZW1 CCL4L2 LYAR RB1CC1 SH3BGRL3 SRRM1 PTPN4 LYN SLFN5 ZNF638 SORL1 TUBA4A CCL3L3 ITPKB S100A9 C12orf76 ATF3 SHOC2 SRSF6 ADRB2 VPS13C ZNF83 TMEM238 STK17B PAPOLA MDM4 RBM8A SAT1 PRKAR1A CDKN1A BRD2 EREG TENT5C GSTK1 ZNF683 KIF2A G0S2 ABO SF3B1 FOSL1 ESCO1 SMAD7 DDIT4 ARMH1 FOS KDSR SLC2A3 KLRB1 PDE4B NFKBIZ SPON2 CD52 TTC14 IQGAP2 NKG7 PTGER2 JUN S1PR5 PTPRC KLF6 CCDC66 PTGDR HLA-DRB5 IFITM1 ATF7IP2 LMNA ZFP36L2 GZMH RHOG EEF1G TYROBP ATRX PLEK CORO1B IL7R ORMDL1 EPB41 PRMT9 FLT3LG ANXA1 MT1X CCL5 MT-CO2 FCN1 LSM14A DUSP4 RSRP1 RORA MGAT4A CNOT7 CCL3 FOSB HNRNPL N4BP2L2 PIM3 COA1 GZMK PARP8 CDKN2D SH3BP5 PLP2 TAX1BP1 PPDPF RNF125 ARRDC3 BIN2 MED6 TUBB2A RGCC ING4 TAF7 CRIP1 TRAM1 ODF2L CITED2 CD74 RESF1 PPP1R15B GYPC IER3 ITM2C ABCE1 SUMF2 SIRAL2 RBL2 TXNIP NR4A2 MEAF6 GPBP1 HSPA1B ZNF92 TAF10 MAP3K8 TMEM107 MT-ATP6 NFKB1 ATF4 IER2 HMGN3 LTB UTS2 PSME1 JUNB REST EMB TNF PNRC1 CRIP2 HES4 BIRC3 MYADM PYHIN1 WAPL PAIP2 ZFP36L1 RABGGTB TMSB10 SPCS2 ZNF800 ARPC1B IL27RA PHLDA1 SSBP1 TCF25 GPR183 NDRG1 SLC2A14 RASSF1 AKIRIN2 PLIN2 EIF4B LYZ GPR171 ACTG1 S100A11 FMNL1 SKIL CCNH CDV3 JAML SYTL3 SATB1 APBA2 JUND GABPB1 SAE1 HLA-B CST7 CPNE1 ARHGEF10 CMC2 CEBPD PDE4D TERF2IP METRNL FTH1 RILPL2 MNDA LGALS1 ITGA4 GPR65 PRMT2 OSBPL10 CCDC186 LDHA CCL4 S100A4 ZBTB16 MCL1 METTL15 NR3C1 ARGLU1 CD81 CD46 ITGB1 S100A8 GPR18 ZEB2 EZR H4C3 GNAI2 DDX17 AREG SESN1 BRD9 CCL20 TTC19 EIF4G2

Column: 41423_2020_615_MOESM5_ESM.xlsx-CT4-_CCR6_RORC-gene
Caption: scRNA-Seq of CD4+ T cells from four GO patients before and after treatment (Fig. **3**)  Supplementary File 3
Genes (294): CLEC2D CAMK4 RSL1D1 FCN1 COA1 CD55 ZNF638 KHDC4 BRD9 PIM1 SERINC5 RORA SRSF6 TXNIP S100A9 HADHA RBM22 CFL1 NFKBIA TPR DUSP4 CEP164 SLC2A14 TGFB1 HLA-B CENPK HIPK1 S100A4 C5AR1 S100A6 VIM FLT3LG KLHL24 GRK6 GNB1 PTGER4 TMEM156 ARGLU1 SUPT16H SGK1 RGS1 TNRC6C FLOT1 GMFG DDX17 EEF1D ANKRD28 TCF7 MT-CYB TCEA1 CFAP97 PPP1CB ISG20 FGFR1OP2 ARID5A RELB RHOG ERAP2 NBPF19 PPDPF ZSWIM4 USP10 NOP58 CEP57 TMEM238 GABPB1 HMGN1 BIRC3 EPM2AIP1 TMF1 ABO TMEM259 ESR2 CMTM6 LYZ CSDE1 COTL1 TRIM22 BTG1 SH3BGRL3 STK17B GNAS CD14 ITGB7 RGS16 STT3B REXO2 C1orf162 SRRM1 CASP8AP2 CALM1 MCL1 IL32 MT-ND4 SAMSN1 MT-ND3 ZBTB7A RNF166 H4C3 PIK3R1 GPR183 ATXN7L3B FHIP2A OSBPL8 PIK3IP1 SRSF2 HSPA1B CCDC66 CCL3L3 ZEB2 LMNA FOSB ADTRP NR4A2 PLK3 EIF3M GLIPR2 CRIP1 NUCKS1 EXOSC8 JAK1 ATP5PB IFITM1 IFI6 HLA-C HNRNPA1 PRMT9 PPBP G0S2 HSPA6 PKM EIF5A CCT3 SHOC2 TMEM123 TENT5C UTS2 STK24 TYROBP AREG HMGN2 PAIP2 PNRC1 CD48 SATB1 EIF5B GCC2 UBE2V1 AHNAK ZNF791 HEXIM1 LTB NR3C1 IER5L MT-ATP6 CD74 RCBTB2 GNAI2 REL LGALS1 TNFSF13B RIF1 ATP5F1C IL7R JUNB GSTK1 CDKN2D TMSB10 DDX39B CALR SRSF5 TNFAIP3 KIF2A MGAT4A RBM4 CAPNS1 EML4 PTAR1 GNLY S100A12 CD37 PDE4B ARHGAP45 PSME1 XRCC5 LBH MT-ND2 S100A11 NR4A1 MYADM ACTG1 PCM1 SBDS MT-ND1 UQCRFS1 FTH1 HMGB1 PTPRC ZYX BUB3 IRF1 C1orf56 PDE4D TRAF3IP3 ARL14EP SORL1 TRIR CALHM6 GPX1 SUCLG2 PIM2 ZC3H7A FGD3 LGALS3 PER1 YPEL5 BCAS2 JUND ODF2L TCF25 EIF4B DECR1 IK NSD1 IFITM2 TIMP1 CEMIP2 NUCB2 GPBP1 AAK1 SAT1 TTC14 P2RY8 PTP4A1 PCMTD2 FXYD5 IFITM3 FLNA CD82 MYC BCLAF1 PNISR ATF3 IDS LYPD3 FXYD1 CELF2 ZNF281 PLP2 VPS29 STMN1 LY6E DPP4 TNFRSF4 TTC19 JAML RSRP1 ANXA1 ZNF706 CRIP2 CREBZF KLRB1 PSME2 CLEC2B RUNX3 PREX1 SH3BP5 MT-CO2 EPB41 CTSW S100A10 CDV3 SULF2 HNRNPL SLC2A3 LMO4 EIF3L ITGA4 LIMS1 FKBP11 CDKN1A MYO1G TAF7 FOS RNF213 EIF3E SSBP1 N4BP2L2 S100A8 FXYD7 CD164 TUBA4A EIF3H SUMO1

Column: 41423_2020_615_MOESM5_ESM.xlsx-CT3-_CXCR5_LIMS1-gene
Caption: scRNA-Seq of CD4+ T cells from four GO patients before and after treatment (Fig. **3**)  Supplementary File 3
Genes (216): CCNY PRMT9 GABPB1 TNFAIP3 AAK1 FCN1 IL1B EIF3M CREBZF STK17B ABO RGCC KDM6B KLRD1 EIF5AL1 EIF1AY JUND JUN GNAQ BACC1 RORA HNRNPL IL7R FYB1 PSME2 RUNX3 TMA7 TMSB4X MT-ND3 TCF25 DDX17 GATD3 CSKMT TCEAL8 HLA-DRB5 MS4A6A SERINC5 TAX1BP1 ARID5A HADHA B4GALT1 TSC22D3 C16orf54 ZFP36L2 TOB1 TCF7 PACS1 JUNB CD14 DDX39B CEMIP2 LMNA HSPA1B FTH1 TXNIP ITPKB EIF5A GSTK1 IFITM1 TMEM156 MT-ND4 CRIP2 SLC2A3 NOSIP IRF9 UTS2 EIF3E ZNF83 GCC2 CCDC66 TMEM123 FLNA LGALS1 PIM3 UBQLN2 SORL1 EEA1 MBNL1 ITGA4 SRRM1 CCL4L2 SRSF2 HLA-DPA1 KLRB1 ARRDC3 CCL3L3 CSTA MT-ND2 CDKN1B BCLAF1 JAML UQCRC2 DUSP2 CRYBB2 HLA-B MT-ND1 NR3C1 HMGN2 PIM2 EVI2B VIM RGS1 HNRNPA1 RILPL2 AQP3 IFITM2 RELB MT-ATP6 MAFF ANXA1 GPR183 HLA-C ELF1 HSP90AA1 CMTM6 TMEM238 PTGER4 HIPK1 BUB3 TTC14 ATXN7L3B PTPRC SOCS3 ANKRD12 LTB WAPL CALM1 AP3M2 NFKB2 PPDPF CAMK4 FCER1G CAPNS1 DUSP1 NR4A2 RSL1D1 RSRP1 CD81 FLOT1 SULF2 SOX4 TUBA4A EREG HMGB1 EIF5 ATF7IP2 S100A8 N4BP2L2 REL IFNG FXYD1 IRF2BP2 OSBPL10 C1orf56 FOSB MT-CYB PLP2 NR4A1 ZNF638 BIRC3 CD46 ICAM2 GYPC LBH XRCC5 CRIP1 ISG20 RNF213 TNRC6C KIF2A IRF1 TAF7 LAIR2 CFAP20 FAM177A1 LYZ TLK1 PCM1 SH3BGRL3 BRD9 MT-CO2 DDIT4 TAGAP NUCB2 H4C3 CCNG1 FOS GPBP1 CD74 GNAI2 SLA SH3BP5 PIM1 BTG2 PSME1 CD48 CCL3 GNB1 TMEM259 ADTRP TMSB10 ARGLU1 NBPF19 PWP2 DPY30 IFT20 SRSF6 SDR42E2 MDM4 RNF145 SLFN5 S100A9 RB1CC1 HSPA6 CALR CST3

Column: 41423_2020_615_MOESM5_ESM.xlsx-CT2-_FOXP3_IKZF2-gene
Caption: scRNA-Seq of CD4+ T cells from four GO patients before and after treatment (Fig. **3**)  Supplementary File 3
Genes (705): YME1L1 ANXA5 ATG2A MYO1G HTATIP2 ADAM8 TXNDC17 TMEM9B TFPT CHD3 IFITM1 NFKBIZ SMCHD1 SLC25A45 ATP5MF CYTIP MFNG DUSP8 ZNF430 ORMDL1 DCP1A LGALS3 HLA-DPB1 AP1S2 CCDC107 CRIP1 MT-ND3 REL USP53 TPM4 FUS LSR CHST7 ATP6V0B IFI6 ERAP2 GZMA TTN SLFN5 BIN2 KLF12 MAD1L1 SLA EGR1 PPP1CA TMEM126B ADA FXYD1 SRI LYPLA1 NDUFB3 VAMP5 RNASEH2C MT-ND4L S100A11 ATP5MC3 GEM COQ7 OFD1 IL4R LCK CITED4 MT-ND1 GAPDH ICAM3 PTGER4 FKBP2 ATP5MG CCNI LDHA NSD1 CDC26 OSTF1 ATF7IP2 VCP HAGHL ZBTB1 EIF1B TOMM7 ZNF24 RAD21 SFT2D1 EIF4G2 LBR ZFP36 CTSC H1-3 ACTR2 PLIN2 PSMB8 CRBN NCF4 ZSCAN18 TXN C12orf75 HDAC7 COMMD8 HNRNPUL1 PPM1G SUMO2 MXD4 RHOH TMED9 HLA-DRB1 LPAR6 URM1 IER5 DUSP1 MGST2 PSMA2 PRF1 UBE2F TMEM63A NAPRT GPR183 NR3C1 PRDX5 GPANK1 TEKT4 EPB41 LGALS1 TIA1 BIRC3 PLAC8 AQP3 STK4 IBTK IL7R DDX18 PSMD6 PGAM1 ATP6V1D NUMB PRMT9 GYG1 DEF6 CD63 TIAL1 TENT5C PSMC6 PKIA CALCOCO2 COMMD7 CITED2 ATXN1 GXYLT1 SRSF7 HSPA8 GTF3C6 UPK3BL1 TRIM28 NBEAL1 SRSF11 DPP7 RGS19 CHMP1B S100A6 AP2M1 FYN ANKRD12 HERPUD1 AZIN1 NDUFB7 C5AR1 ICOS CHD6 OCIAD2 PMCH CPSF6 UBL3 RSRP1 DYNLL1 SESN1 EIF5AL1 TNRC6C CYBA FDX1 VAPA FGL2 NOP53 ACTB PPP4C NCOA4 HLA-DRA FCER1G DDX6 CMTM3 CD27 NKTR EMC7 AP3S1 FOS FKBP1A COX16 CASP4 DYNLT1 HERC5 ATP5F1B LSM14A ARPC4 TPGS1 FGFR1OP2 RHOF GNB2 TAF1D PIK3IP1 CNBP AP2S1 RIOK3 CST7 PBXIP1 LYN CTSS CORO1A OSER1 LRRFIP1 SUMO1 SCP2 CLIC1 HSP90AB1 MT-CO2 CWF19L2 HNRNPDL ARHGAP30 GNG2 PDE4B MT-ND4 HMGB1 ARPC3 MTFP1 PSMB6 WDR74 GET3 EVI2B CCR7 PPP1R7 RGS1 CCDC141 ITPKB PROK2 DBNL FHIP2A UCP2 ZNF331 AREG SERPINB6 ATP1B3 MYL6 PRDX1 RNF149 TGIF1 PPDPF MS4A6A ERBIN TTC14 SUCLG1 PSMD9 IER3IP1 YIPF3 SOX4 CAPZA2 TMBIM4 PIK3R1 ITM2A CD99 EMB SVIP ARHGAP45 IL32 MT-ATP6 GLRX YTHDC1 JUNB YWHAQ REXO2 HNRNPH3 NCOR2 DBI NSMCE1 CIRBP SMC6 ABRACL TEX264 TGFBR2 DCTN6 IRF1 TALDO1 GADD45A BBLN LAMTOR2 LCP1 JAML CLPX ENTPD1 ZNF106 MYO1F NDUFA12 SPRY1 JPT1 TMCO1 FOXO1 EVL JAK1 FBXO3 C1orf162 SF3B6 CCDC22 H3-3A PRNP TRAPPC1 TAX1BP1 NICOL1 PSMD13 COPS5 CIAO2B MVP NUCKS1 NIBAN1 FOSB TPI1 ITGB1 CSKMT PTPN18 COPE CDIP1 ARL4C PIM2 GNB1 CLEC2B HSD17B10 GZMM TMEM59 MOB1A SUPT4H1 GMFG PSMB2 MT-CO3 ZC2HC1A H1-2 HCLS1 KLF10 NFKBIA DUSP10 POMP RAB33A ATRX PARK7 IQGAP1 PLP2 MCL1 DECR1 CSNK1A1 NINJ2 RTKN2 CTSA GNLY UTS2 TCEA1 HPRT1 LSM12 TPT1 TPM3 ATP6AP1 UBE2L6 SMAD3 PNRC1 LTB CCR10 GLCCI1 FBXO32 TMEM107 C12orf57 IL12RB1 GBP5 LAPTM5 DSTN ZNF578 APOBEC3G MAPKAPK3 ATXN7L3B HCST ANXA2 RAB11FIP1 HSPA1B UBA52 HECTD1 NOP10 CD52 SELL SEC61B TMEM50A TIGIT LSM2 MIF4GD DDX39B KIAA1143 VDAC1 ACTG1 CALHM6 DDX17 SIT1 TSPO PSMB3 GLB1 SELENOT TAGLN2 TCEAL4 BRWD1 CCL3 ZNF136 S100A12 GNG8 IRF2 CSTB HMGN3 CD74 AKIRIN2 SDR42E2 NACA IMMT LAMTOR5 SLC25A24 CAPN1 SPNS3 PDCD10 BTG2 PDCD6 ARL6IP1 CD82 SHOC2 PTRHD1 SKA2 HNRNPL XRCC5 IER3 NAAA VIM HLA-DMB RB1CC1 HACD4 MAP3K2 ZBP1 NR4A1 EMG1 JAKMIP1 BIN1 CKLF CALR CHLSN CAPZB EIF4A1 SLC25A5 CNN2 SUB1 OSBPL8 ISG20 TBC1D4 PMVK AKTIP GDE1 SRRM2 C1orf56 WDR83OS SELENOM PSMA4 CD53 HLA-DMA PAG1 STMN1 PTGER2 EEF1A1 AGTRAP CAMK4 CUEDC2 NPIPB11 HMOX2 ARHGDIB CD2 NDUFC2 RAB5IF REX1BD S100A8 CARHSP1 PPP4R2 PMAIP1 NAMPT TRAF3IP3 HNRNPM SAMD9 CDKN1A RCSD1 SAMD3 CLTB REEP5 GPX1 MDH2 ELOVL5 PRKAR1A PYCARD WASHC3 CCDC167 IFI27L2 DOK2 TCEAL8 EMC3 H3-3B TRIM14 YPEL2 SEL1L3 FUT7 HDIP1 RORA TRA2B FTL TOMM20 HLA-DPA1 RBM5 SEMA3G RNPEPL1 GPR65 DCTN2 LYZ ISG15 NUCB1 YPEL5 SELPLG FXYD7 ZNF706 CD14 RABAC1 CD84 MEPCE HNRNPA1 PPP1R18 MRFAP1 TCF7 MPC2 HLA-DRB5 SQOR MSN PLEKHF1 EMP3 NOSIP HPGD FOXP1 EIF5A TUBA1A ARLN REST PHYKPL TMEM238 ALOX5AP TNFRSF1B ZNF766 KLRB1 MT-ND2 UGP2 DCTN3 CRIP2 TAF12 BLOC1S2 HLA-A ITGB1BP1 SPAG7 FCRL3 SNX10 PFN1 HADHB ORAI1 MACROH2A1 CHMP2A PPA1 CTSD ARL6IP5 SUSD3 CSGALNACT1 SMARCA5 UQCRC2 NUP160 HLA-DQA1 RAB37 PLAAT4 VCF1 ITGB2 ARPC5 MT-CYB TXK SLC38A2 DDX21 PSMG2 MED23 VSIR CEMIP2 SC5D GYPC FAU COTL1 SRP9 RNF125 MPG ITM2C CDKN1B BRK1 HAX1 FXYD2 MT-ND5 PIP4K2A PRKCB GLIPR1 FERMT3 PDLIM2 TMSB10 SMAD7 NDUFB1 CXCR4 SEC14L1 PSMD4 IL2RA JUND CD79B EEF1B2 ARID5A CKAP2 S100A10 PIM1 HIPK1 SRSF10 SH3BP1 MSL3 UBE2A RASGRP2 SYTL1 MAP1LC3B STAT3 NR4A2 PAPOLA COPZ1 EHD1 AAK1 ZAP70 DDHD1 ARPC2 ATP5PB GBP1 GGCT TKT CD164 ANTKMT LMNA RIC3 SOCS3 LAMP2 PLEKHA1 ATP5MJ S100A4 S100A9 HADHA CD48 PHLDA1 ARPC1B GLUD1 EIF5 TRIB2 ATP5F1A USP1 KCNAB2 SH3BGRL3 COX5A PSMA5 GIMAP2 PPP1CB PTPRC SSR3 DUSP4 EZR CKS2 FMNL1 ZNF524 FIBP S1PR4 FAS P4HB ARGLU1 HSPB1 MT1E CD58 EZH1 HINT2 NKAP JUN PEBP1 HEXA CD47 DGUOK NAP1L4 ING4 ATP5F1C ARHGEF10 RAB11A GSTO1 TWF2 DAAM1 NSMCE3 HSP90AA1 MPRIP

Column: 41423_2020_615_MOESM5_ESM.xlsx-CT1-_SELL_CCR7-gene
Caption: scRNA-Seq of CD4+ T cells from four GO patients before and after treatment (Fig. **3**)  Supplementary File 3
Genes (215): PLAAT2 UTS2 FCER1G FKBP5 HLA-DRB5 C16orf54 CD81 LENG1 PCM1 CSTA CAST PPP1R15A SH3YL1 SESN3 PRMT2 MYADM HMGB1 CSF3R MYL12A SPINT2 IL7R CD74 GEM IL1B C1orf162 EGR1 HSP90AA1 DBNL HNRNPL SOCS1 AP3M2 HLA-B ARL6IP5 YIPF4 TAGAP LBH FBXO3 TMF1 LYZ TMEM259 XRCC5 LSP1 TNFSF8 SAMHD1 SRSF6 TTC14 STMN1 BIRC3 HSPA1B IL6ST TMSB4X RAB32 ISG20 CD7 KLRB1 SRSF8 CREM CCND3 TMEM123 ADPRM GZMM PPP1R2 CREBZF DPEP2 ABO CCL3 EEA1 TGFB1 CSRNP1 CCDC66 RASGRP2 CASP8AP2 FAM177A1 EIF5A H3-3A SAMSN1 PPP1CB SHOC2 GCC2 FTH1 CISH FBLN5 BTG2 JAK1 VSIR LRCH4 SOX4 ZNF302 SRGN ARID5A PRMT9 PWP2 ZFP36 GMCL1 TRAT1 CYSLTR1 ESD SAE1 TATDN1 ARID5B SRSF1 ARRDC3 HNRNPA1 NR4A1 GIMAP4 SERINC5 NR4A2 CAMK4 BCLAF1 RIC3 NUCKS1 SLC2A3 DPY30 CITED2 RSL1D1 CCL3L3 CD48 TXNIP ATXN7L3B MT-CO2 RGS1 RCSD1 KIF2A ARL4A ANAPC16 SH3BGRL3 GYPC H3-3B ACTN1 BACC1 HIPK1 COX8A CDCA7L GNAI2 ITGA4 S100A8 CALR ESCO1 IRF2BP2 M6PR TYROBP LRRN3 TCEA3 APBA2 LGALS1 PSME1 SLFN5 CD14 CCL5 HES4 MYC PIM1 BCL2 ST13 MT-ND1 STK17B NSMCE3 FGFR1OP2 PRDX6 S100A9 EVI2B MT-ATP6 ABCE1 DCTN6 EREG DCK GPBP1 NOSIP SLC25A6 UPP1 NCF1 EIF3M GGNBP2 TSC22D3 SLC40A1 RNF213 IRF1 ARGLU1 CA5B AIF1 AKAP7 N4BP2L2 CORO1B IER2 S100A12 TNFRSF14 RBM38 H4C3 TCF25 PRKAR1A NBPF19 TTC19 LMNA OXNAD1 FYB1 DDX17 THOC3 DOK2 CCNG1 ZNF101 KLRD1 IL32 CENPK ZNF638 NBEAL1 C5AR1 CXCL2 HERPUD1 ZBTB16 TMEM238 CSGALNACT1 JUNB ANKRD55 STAU1 MICOS10
